Paper: PMC7790417 (part 1 of 2)
Gene lists read by software from the paper's tables and supplementary files (Rummagene). Names were converted to human gene symbols, whatever the organism studied; row order is not kept.

Column: pcbi.1008491.s014.xlsx-IR-gene
Caption: **S6 Table**  ATV experiment DE genes.(XLSX)  Click here for additional data file
Genes (747): AACS ABCA1 ABCG1 ABCG2 ABHD4 ABI2 ACACA ACAT2 ACBD4 ACHE ACLY ACO1 ACSL1 ACSL4 ACSS2 ACTR5 ADCY5 ADD2 ADIPOR2 AFG3L2 AHCYL2 AIFM2 AIMP1 AK7 AKAP12 AKT1S1 ALKBH6 ANK3 ANO10 ANXA11 AP1G1 AP1S2 APELA APOBEC3C ARAP1 ARFGAP2 ARFIP2 ARHGAP1 ARHGAP21 ARHGAP8 ARHGEF39 ARHGEF9 ARL2BP ARMCX1 ARPC1B ARRB2 ARRDC3 ARTN ASAP2 ASB8 ATF3 ATF4 ATF7IP ATOSB ATP6AP1 ATP8A1 B3GAT3 B4GALT4 BAIAP2L2 BARD1 BAZ2A BCL2L2 BEX1 BICDL1 BIN1 BLOC1S3 BMF BMI1 BMP7 BORCS6 BRF1 BTN3A2 BUB1 C12orf76 C14orf132 C1RL C1orf116 C1orf167 C21orf58 C8orf44-SGK3 CA12 CABYR CACFD1 CACNA1I CACNB1 CADM1 CALHM2 CARD8 CASP2 CCDC137 CCDC172 CCDC184 CCDC77 CCDC88A CCND1 CCNG2 CCP110 CCSER2 CD276 CD4 CD46 CDC25C CDCA3 CDCA7 CDCA7L CDHR1 CDKN1C CDYL CEL CENPI CENPW CERS5 CFAP410 CFAP95 CFDP1 CGAS CHAF1B CHFR CHP2 CIC CISH CLCN6 CLDN10 CLK2 CLSTN3 CNN3 COL2A1 COMMD3-BMI1 COMMD7 COX6C CPNE9 CRB3 CRELD2 CRMP1 CSTB CTC1 CTSL CXCL12 CYB5B CYP20A1 CYP51A1 CYTH1 DBI DCAF11 DCAF15 DCAF4 DDX19B DDX28 DDX5 DENND3 DERL3 DET1 DHCR24 DHCR7 DHTKD1 DLAT DNAH11 DNAJC21 DNAJC7 DOK1 DPCD DPY19L1 DPYSL5 DUSP5 E2F2 EBP ECH1 EDN1 EHD1 EIF1AD ELOVL1 ELOVL5 ELOVL6 EMILIN3 ENTREP3 EPHA7 EPHB2 ERBB3 ERF ERG28 ESPN ESYT2 EXOSC2 EZR F11R F2R FABP3 FABP7 FADS1 FADS2 FAM117A FAM13B FAM234B FANCC FAR1 FASN FBLIM1 FBXO22 FBXO27 FBXO43 FCHO2 FDFT1 FDPS FECH FGFBP3 FGFR4 FHDC1 FLVCR1 FMNL2 FOXK2 FOXN3 FRMD5 FUT1 FZR1 G2E3 GALNT18 GCH1 GCLM GDA GFM2 GFPT2 GGCX GGNBP2 GGT7 GLUL GNA12 GNAI1 GNE GNG12 GNPNAT1 GOSR1 GOT1 GPC2 GPR20 GPX3 GSK3B H1-0 H1-10 HABP4 HADHA HDHD2 HEBP1 HECA HES6 HEXIM1 HHEX HIF1A HLA-DMA HMCES HMGCR HMGCS1 HMOX1 HNRNPA1 HOMEZ HPS3 HPS6 HSD17B12 HSD17B7 HSF2 HSP90AA1 HYAL1 IBTK ICAM5 ICE2 IDH1 IDI1 IDO1 IFT20 IFT81 IFTAP IGFBPL1 IGSF8 IKBKG IL21R INHBE INSIG1 IQCK IRF2BP2 IRX3 ISCA2 ISY1-RAB43 JSRP1 KCNJ4 KCNS3 KCTD7 KDM1A KDM4A KDM6A KDR KIF20A KIF3C KIT KLF15 KLF7 KLHL13 KLHL18 KRT18 KRT8 KYAT1 L3MBTL3 LARP4B LBR LCAT LCP1 LDAH LDB3 LDLR LEMD3 LGALSL LIMD2 LIPA LIPE LIPG LMNA LMTK3 LNX2 LONRF1 LPAR2 LPCAT2 LPIN1 LRAT LRCH2 LRCH4 LRP12 LRP8 LRRC34 LRRC8B LSM14A LSS MANF MAP1A MAP1B MAP3K3 MAPK14 MAPK3 MAPK6 MASTL MAT2A MBTD1 MCAM MCCC1 MCL1 MDFI MDH1 ME1 MEIOC METTL23 MICA MICB MIEN1 MIMS2 MIPOL1 MKKS MLF2 MMAB MNT MOB3A MOSPD2 MPC1 MPV17L2 MPZL1 MRE11 MRM1 MRPL49 MRPS21 MRS2 MSANTD3-TMEFF1 MSMO1 MTERF3 MTHFR MTHFS MTRF1 MUC1 MVD MVK MXD4 MYADM MYB MYBPC2 MYLIP MYORG MYZAP N4BP2L2 NACAD NANP NCBP1 NCOA4 NCOA5 NCR3LG1 NEK8 NELL2 NEU1 NFE2L1 NHERF1 NPC1 NPC2 NPPA NQO1 NR1H3 NRBP1 NRCAM NRDC NSDHL NSRP1 NSUN4 NUDT10 NXF1 NXN NXPE3 OPA3 OPN3 ORAI3 ORMDL2 OSBPL1A OSBPL9 OVOL1 OVOL2 PACRGL PAK3 PALM2AKAP2 PANK1 PANK3 PAQR5 PC PCDH11X PCDHA1 PCDHA13 PCDHA5 PCDHA6 PCDHAC1 PCMTD1 PCSK9 PCYOX1 PCYT1B PCYT2 PDE2A PDP1 PDP2 PEA15 PEDS1 PEG10 PELO PER1 PER3 PEX1 PEX2 PFKFB2 PGAP6 PGD PGP PGRMC1 PHTF1 PHYHIP PI4K2A PIK3C2A PIK3IP1 PIK3R3 PIK3R4 PIKFYVE PIM2 PIP4P1 PISD PITRM1 PKIB PKP4 PLA2G3 PLAAT3 PLAUR PLCD1 PLEKHG6 PLEKHO2 PLPBP PLPP1 PNMA3 PNP PNPLA3 PNPLA8 POLR2A POMT2 POU3F1 PPFIA3 PPIE PPM1E PPP1R13B PPP1R9B PPT2 PRDM5 PRKAA2 PRKCA PRKD3 PRPS1 PRPS2 PRR15 PRR22 PRR5-ARHGAP8 PRRG1 PRSS8 PRUNE2 PRXL2A PSMD11 PTP4A3 PTPN1 PTRH2 PYM1 QKI QPCTL RAB11FIP2 RAB15 RAB29 RAB33A RAB35 RAB3C RAB40C RAB43 RAB4B RAB5B RABIF RADX RASGEF1A RASSF2 RBBP7 RBM26 RBMXL1 RCAN2 RCBTB1 RDH11 REC8 RETSAT RFLNB RFX3 RGS14 RHPN2 RIC8A RIPK1 RNF130 RNF145 RNF168 RPL11 RPS6KL1 RRP36 RTN4 RTN4R RUNDC3A RWDD2A SAMD1 SC5D SCAMP3 SCARB1 SCD SCML1 SCN4A SCN4B SCNN1A SEC31A SELENOI SEMA4A SEMA4G SEMA6A SENP2 SERAC1 SERPINB8 SEZ6L2 SGK3 SH2B3 SH2D5 SHF SIPA1 SKIDA1 SLC12A4 SLC16A13 SLC17A5 SLC19A3 SLC1A1 SLC1A3 SLC20A1 SLC25A1 SLC25A23 SLC25A44 SLC26A6 SLC29A2 SLC2A4RG SLC2A6 SLC30A1 SLC30A3 SLC31A1 SLC38A12 SLC38A9 SLC39A10 SLC43A2 SLC44A4 SLC45A4 SLC50A1 SLC5A3 SLC6A15 SLC71A1 SLC7A11 SLC7A8 SLC9A6 SLCO4C1 SLITRK4 SMCHD1 SMIM10L2B SNCA SNCAIP SNX11 SNX2 SNX33 SNX9 SOCS3 SOCS4 SOCS5 SP3 SPAG16 SPP1 SPRING1 SQLE SREBF2 SRF SRSF11 SRSF6 SRSF7 SSBP3 ST3GAL2 ST6GAL1 ST6GALNAC3 STAM STARD4 STK26 STON1 STON1-GTF2A1L STRBP STXBP1 STYX SUOX SUSD6 SV2A SYNGR3 SYNPO SYT13 TAF1 TAP2 TAPBP TARDBP TBC1D17 TBC1D25 TBL2 TCFL5 TCN2 TDRKH TFE3 TICRR TIMM10B TJP2 TM7SF2 TMEFF1 TMEFF2 TMEM135 TMEM170B TMEM198 TMEM231 TMEM245 TMEM248 TMEM41B TMEM43 TMEM47 TMEM53 TMEM64 TMEM87B TMEM97 TMTC2 TNFRSF10A TNFRSF10B TNFRSF21 TNFRSF8 TNK1 TP53INP1 TP53INP2 TRAFD1 TRIB3 TRIM11 TRIM14 TRIM2 TRIM22 TRMT2B TRMT61B TSC22D1 TSEN34 TTLL5 TUBA1A TUBB2A TUBB2B TUBB3 TUBB6 TULP3 TUNAR TXLNA TXNRD1 UBAP1 UBAP2 UBL3 UCKL1 UHRF2 URGCP USP4 USP51 VASH2 VCF1 VCP VMA22 VPS37C VSIG10 VSX2 VWA1 VWA5B1 WASHC2C WBP2 WDFY1 WDR33 WDR91 WTAP WWTR1 YIF1A YJU2 YPEL1 ZBTB21 ZBTB3 ZBTB7B ZC3H12A ZDHHC12 ZDHHC4 ZDHHC9 ZFC3H1 ZFP28 ZFP36 ZFYVE1 ZFYVE21 ZGRF1 ZNF185 ZNF232 ZNF320 ZNF398 ZNF521 ZNF529 ZNF660 ZNF77 ZNF805 ZNF93

Column: pcbi.1008491.s014.xlsx-IS-gene
Caption: **S6 Table**  ATV experiment DE genes.(XLSX)  Click here for additional data file
Genes (682): AACS ABHD4 ABLIM1 ACAT2 ACLY ACOT11 ACSL1 ACSL4 ACSS2 ACTR5 ADCY5 ADIPOR2 ADORA2A AFG3L2 AHCTF1 AHR AIFM1 AK7 ALDH9A1 ALDOC ALKBH6 ALPK3 AMER1 ANAPC1 ANGPTL2 ANK3 ANKH ANKRD17 ANO10 APOC1 APTX ARFGAP2 ARHGAP12 ARHGAP27 ARHGAP33 ARHGEF9 ARL2BP ARL8A ARMCX1 ARMCX4 ARMCX6 ARPC1B ARRDC3 ASB8 ASL ASPM ASPSCR1 ATF5 ATOH1 ATOSB ATP11C ATP1A2 ATP2A2 ATP2B1 ATP5F1E ATP6AP1 ATP6V0D1 BAIAP2L2 BARD1 BCL6B BCL7B BEX3 BHLHE40 BLOC1S3 BORCS6 BSDC1 C10orf143 C19orf33 C1orf116 C1orf167 C1orf50 C2CD2 C8orf44-SGK3 CABYR CACFD1 CACNA1I CACNB1 CALHM1 CBX8 CCDC120 CCDC28B CCDC40 CCNG2 CCNYL1 CCSER2 CD2AP CD4 CD46 CDC25C CDCA7 CDCA7L CDH7 CDHR1 CDK16 CDK2AP2 CENPE CENPI CEP55 CERS5 CETN2 CFAP20 CFAP95 CGAS CGN CHP1 CIC CISH CLCN6 CLDN6 CLK2 CNIH4 CNN3 CNP COA5 COL17A1 COL27A1 COMMD7 COQ6 CPEB1 CPNE9 CRISPLD2 CRMP1 CTSD CXCL12 CYB5B CYP2U1 CYP51A1 DAAM1 DAG1 DAGLB DBF4 DCAF15 DCAF6 DCDC2 DENND3 DEPTOR DERL3 DHCR24 DHCR7 DKK3 DLAT DLC1 DLD DLGAP5 DNAH11 DNAJB6 DNAJC24 DPEP3 DROSHA DSTN DTX1 DTX3L DUSP3 DVL2 DYNC1LI1 DYRK2 EBP ECE2 ECH1 EIF1AD EIF2AK1 ELAC1 ELL3 ELOVL1 ELOVL5 ELOVL6 EML3 ENAH ENTPD6 ENTREP3 EPS8L1 ERBB3 ERF ERG28 ESPN EVA1A EXOSC2 EXOSC8 EZR F11R FA2H FABP3 FABP7 FADS1 FADS2 FAM117A FAM171A1 FANCB FANCL FAR1 FASN FBXL12 FBXL16 FBXO27 FBXO45 FDFT1 FDPS FGFBP3 FGFR4 FGFRL1 FHL2 FIP1L1 FKBP5 FLVCR1 FOXK2 FOXN3 FTH1 FTL FZR1 G2E3 GALNT11 GALNT18 GAS2L3 GCC2 GCH1 GCLM GDA GDF1 GGN GLUL GM2A GNE GNPNAT1 GOT1 GPC1 GPHN GPR20 GRIPAP1 GSK3B GTPBP6 GUCD1 HABP4 HACE1 HACL2 HADHA HADHB HDAC2 HDAC9 HES6 HEXIM1 HIF1A HINT2 HK2 HLA-DMA HMCES HMGCR HMGCS1 HOMEZ HOOK2 HSD17B12 HSD17B7 HSP90AA1 HTRA3 HYAL1 ICA1L IDH1 IDI1 IFNAR2 IFT20 IFT81 IKBKG IL21R IMMT INAFM2 INCENP INF2 ING4 INSIG1 IQSEC1 IRAK2 IRF9 ITGA2 IWS1 JAKMIP2 JOSD1 JRK JSRP1 JUP KCTD7 KDM1A KDM6A KEAP1 KHDC1 KIF3C KIFBP KIRREL2 KITLG KLC4 KLF11 KLF12 KLF15 KLHL2 KLHL23 KMT5A KRT8 L3MBTL3 LAMTOR1 LARP4B LBR LCAT LDLR LFNG LGALSL LGMN LIPE LIPG LMAN1 LMBR1L LMNA LONRF1 LOXL1 LPAR2 LPIN1 LPP LRCH4 LRIF1 LRP8 LRRC2 LRRC8E LSS LUZP1 LZTFL1 MAGEF1 MAGEH1 MANF MAP1B MAP1LC3B MAP3K3 MAP4 MAPK3 MAPK6 MASTL MCL1 MCM4 MED21 MED31 MEF2B MFN1 MGAT5 MICA MICB MIIP MKNK2 MLF2 MLXIPL MMAB MMP15 MMS22L MNT MOB3B MOSPD2 MPV17L2 MRPL15 MRPL49 MRS2 MSMO1 MTCH1 MTFR2 MTHFR MVD MVK MXD1 MYO18B N4BP2L2 NAA16 NAMPT NANP NAP1L5 NCOA4 NCR3LG1 NDEL1 NEFL NEK8 NEU1 NEURL1B NFE2L1 NFIA NFKBIE NHERF1 NOXO1 NPC1 NPLOC4 NPPA NPTX1 NR1H3 NRBP1 NRG1 NSDHL NSUN4 NUAK2 NUP160 NXPE3 ORAI3 OS9 OSBP OSBPL11 OSBPL9 OVOL1 PANK1 PANK3 PAPOLA PAQR5 PARP2 PCK2 PCNX1 PCSK9 PCYOX1 PCYT1B PCYT2 PDE12 PDE2A PDHB PDP2 PDPN PEDS1 PEG10 PER3 PFKFB2 PFKFB4 PGBD1 PGD PGP PGRMC1 PGRMC2 PHF1 PHF11 PHOSPHO2-KLHL23 PHTF1 PHYHIP PI4K2A PIGS PIK3C2A PIK3IP1 PIK3R3 PIKFYVE PIM2 PIP4P1 PIP5KL1 PITRM1 PKLR PKMYT1 PKP4 PLA2G12A PLA2G3 PLD3 PLEKHO2 PNPLA3 PNRC2 POLD2 POLR2I POU3F1 PPARD PPIE PPP1R13B PPP1R7 PRDM15 PREX1 PRKAA1 PRKCQ PRKD3 PRPS2 PRR13 PRR15 PRSS8 PRXL2A PTP4A3 PTPN1 PTPRU PVR PYM1 QPCTL RAB11B RAB24 RAB29 RAB32 RAB33A RAB40C RAB4B RAB5B RAB6A RAP2A RASGEF1A RASSF3 RBMXL1 RDH11 RDM1 REC8 RETREG2 RETSAT RFX7 RHOBTB3 RNF10 RNF115 RNF168 RNF19B RPE RRAGB RTKN2 RTN4 RTN4R RYR2 SAMD1 SART3 SBNO1 SC5D SCAMP3 SCD SCML1 SCN4A SCNN1A SCYL1 SDCBP SDE2 SELENOI SEMA4G SESTD1 SFXN1 SGK3 SGPL1 SH2D5 SHMT2 SLBP SLC12A4 SLC16A13 SLC17A5 SLC19A2 SLC20A1 SLC25A1 SLC25A10 SLC25A23 SLC25A36 SLC25A44 SLC26A6 SLC29A2 SLC2A4RG SLC2A6 SLC38A12 SLC44A4 SLC45A4 SLC4A7 SLC50A1 SLC6A9 SLC71A1 SLC7A6 SLC9A5 SLC9A6 SLCO4C1 SLCO5A1 SMARCA5 SMARCB1 SMDT1 SMIM10L2B SMIM29 SNAP91 SNCA SNTB2 SNX11 SOX12 SPATC1L SPINT2 SPOCK2 SPRING1 SPTSSA SQLE SQSTM1 SREBF2 SRRM4 STAM STARD4 STARD5 STAT1 STC1 STRBP STXBP1 STYK1 STYX SULT1A4 SUMO3 SV2A SYNE4 SYNGR3 SYNJ2BP TADA1 TAPBP TASOR2 TBC1D10A TBC1D10B TBC1D17 TCEAL8 TCEAL9 TCF25 TCN2 TDRKH TEAD2 TECR TENT5B TESK1 TEX15 TFCP2 TFE3 TGM2 TICRR TJP2 TLK2 TM7SF2 TMED5 TMEFF2 TMEM120A TMEM125 TMEM135 TMEM170B TMEM231 TMEM35A TMEM39B TMEM41B TMEM53 TMEM97 TNFRSF21 TNK1 TP53INP2 TPST1 TRAFD1 TRIB3 TRIM11 TRIM2 TRIM25 TRIM28 TSC22D3 TSEN34 TSPAN2 TSPAN5 TTLL5 TUB TUBA1A TULP3 TXNDC11 UBAP1 UBAP2 UBE2T UBLCP1 UBQLN4 UBTD2 UCP2 ULK3 UPP1 URGCP USO1 USP3 USP51 VMA22 VPS37C VSX2 VWA1 VWA2 VWDE WARS1 WBP2 WDR89 WIPI1 WNK2 WRAP73 WTAP XPR1 YJU2 YPEL5 YWHAH ZBTB7B ZC2HC1A ZCCHC4 ZDHHC12 ZFC3H1 ZFP28 ZFYVE21 ZMAT3 ZNF143 ZNF320 ZNF513 ZNF574 ZNF630 ZNF821 ZNF93 ZSCAN12

Column: pcbi.1008491.s010.xls-DE_AS_vs_ApP_top500_ranked-DE_v2_ENSG
Caption: **S2 Table**  IR vs IS DE genes and rank comparison.(XLS)  Click here for additional data file
Genes (428): ABCB9 ABCG1 ABHD15 ABHD17C ABRAXAS1 ABT1 ACIN1 ACP6 ADCY6 ADM5 ADPRM AJUBA AK7 AKAP8 AKTIP ALDH3A2 ALG1 AMDHD2 ANKLE1 ANKRD29 ANP32B APOBEC3F APP ARF3 ARHGAP25 ARHGEF16 ARHGEF2 ARMC9 ARMCX4 ARMCX6 ARNT2 ARSK ASXL1 ATG14 ATL3 ATP6V0A2 ATXN1 AUTS2 BCAS2 BCL2L13 BCL9L BCLAF1 BID BKGD BMP2K BNC1 BRD2 BRPF1 BSDC1 BSN BTN2A1 BTN3A2 C12orf43 C16orf89 C17orf58 C1orf198 C1orf21 C1orf52 C22orf39 C4orf33 C6orf132 C6orf141 CAMSAP1 CASKIN2 CBR4 CCDC122 CCDC57 CCDC74B CCDC86 CCK CCSAP CCT4 CD2BP2 CDA CDC14B CDHR3 CDK4 CDX4 CENPN CEP170B CFAP20DC CFTR CGNL1 CHEK2 CISD1 CLCC1 CLCN7 CLDN11 CNMD CNOT12 COMMD9 CORO2A COX15 CRISPLD2 CSRNP2 CSTF2 CTBS CTNNB1 CTNS CUX2 CYP1B1 DAG1 DBN1 DBT DCAF1 DCAF10 DCTN5 DCUN1D3 DDR1 DDX42 DDX60L DEPTOR DFFA DGCR8 DLG2 DNAJB5 DNAJC5 DPPA2 DPPA4 DRC3 ECH1 ECHDC3 EDIL3 EDNRB EGR1 ELF3 ELK1 EME2 EPHB6 ERF ERO1A ETV5 FAM171A2 FAM221A FAM222B FAM53C FANCF FEZ2 FEZF1 FGD5 FGFR3 FHAD1 FHL2 FIGNL2 FKBP14 FKRP FLII FNBP1 FOXO3B FOXP4 FRA10AC1 FUZ GBGT1 GDE1 GDF11 GLT8D1 GLUD1 GNPTG GOLPH3L GPATCH1 GPR160 GRAMD1C GRIK3 GRIN2D GTF3C1 HADH HELLS HEXIM1 HHIPL1 HK1 HNRNPH1 HRH3 HS3ST2 HS3ST5 HS6ST1 HSD17B8 HSDL2 HSPB8 HYOU1 IL15RA ING5 IQCE IRAK4 ITGA7 ITGB1BP1 ITGB8 ITPKB JADE2 JAK3 JUP KCNMB4 KCNS3 KCTD15 KDM4C KDM8 KDSR KLHL18 KREMEN2 KYAT1 LANCL2 LASP1 LDB2 LEMD2 LFNG LHFPL4 LONP2 LPAR6 LRRC20 LRRC34 LRRC4 LRRC55 LRRN1 LSG1 LSR M6PR MAGI1 MAP3K14 MAP3K21 MAP4K4 MAPK8IP2 MAT2B MATN2 MBP MCOLN1 MEGF11 MEPCE METTL21A METTL23 MEX3A MGAT5 MTA2 MUC3A MYCN MYO1F MYO5B NAB2 NDRG3 NDST1 NEIL2 NFE2L3 NIT2 NMRK1 NOP56 NPHP4 NRDE2 NUBP1 NUP50 NVL NXPH2 ODF2 OMA1 ORMDL3 OSER1 OSGEP OSGEPL1 OTX2 OVOL1 PABPC1 PAK1 PAPPA2 PATZ1 PCDH18 PCDHB2 PCNX2 PDE8A PEX2 PHF11 PHF23 PHKA1 PHRF1 PIGBOS1 PIGG PIK3IP1 PITRM1 PKDCC PLBD1 PLCL2 PLEKHA6 PLEKHG2 PLEKHH2 PLOD2 PLXNB1 POLD4 POLI POLR3B POP4 POU5F1B POU6F2 PPM1A PPP1R21 PPP2R2A PPP3CB PPWD1 PREP PRMT5 PRODH PROK2 PTGES3 PYGB PYGL RAB4A RAC1 RASL11B RBM23 RBM28 RBM39 REEP3 REPIN1 RER1 RFESD RGS10 RGS5 RHBDL3 RHOQ RINL RND1 RNF31 RNF34 RUMY1 RUMY4 SACK1H SAV1 SCARB1 SCARF1 SETD1A SETD1B SETD6 SFR1 SH3BP4 SHROOM3 SIK1 SLC25A18 SLC25A44 SLC38A3 SLC38A9 SLC4A8 SLC50A1 SLC66A2 SLITRK4 SMIM29 SMOC2 SNRNP200 SOX15 SP2 SPOCK2 SPP1 SPRN SPTBN2 SRF SRPX SRRM4 STEEP1 STK24 STK39 STXBP1 SULF1 SUPT16H SUPT6H SYNDIG1 TBC1D8 TBKBP1 TCF24 TCTN2 TESMIN THOC5 TKT TMEM132A TMEM200C TMEM51 TMEM68 TMOD3 TMPRSS2 TMT1B TNFAIP8 TNFRSF11A TNPO2 TOB2 TOLLIP TOR1A TOX4 TRAF3IP2 TRAPPC14 TRMT2B TRMT6 TRO TRPC4 TYW1 UBALD1 UBB UBTF UBXN10 UBXN8 USP49 UTP25 VAMP3 VAMP4 VIL1 VPS18 VSNL1 VWA1 WDPCP WDR4 WDR73 WDR81 WDR86 WDR90 WIPI1 WWTR1 ZBTB3 ZC3H14 ZC3H4 ZCCHC7 ZDHHC14 ZFP36L2 ZFTA ZFYVE28 ZNF114 ZNF160 ZNF202 ZNF232 ZNF277 ZNF316 ZNF324 ZNF326 ZNF513 ZNF782 ZNG1B ZSCAN25

Column: pcbi.1008491.s010.xls-DE_AS_vs_ApP_top500_ranked-DE_v2_symbol
Caption: **S2 Table**  IR vs IS DE genes and rank comparison.(XLS)  Click here for additional data file
Genes (430): ABCB9 ABCG1 ABHD15 ABHD17C ABRAXAS1 ABT1 ACIN1 ACP6 ADCY6 ADM5 ADPRM AJUBA AK7 AKAP8 AKTIP ALDH3A2 ALG1 AMDHD2 ANKLE1 ANKRD29 ANP32B APOBEC3F APP ARF3 ARHGAP25 ARHGEF16 ARHGEF2 ARMC9 ARMCX4 ARMCX6 ARNT2 ARSK ASXL1 ATG14 ATL3 ATP6V0A2 ATXN1 AUTS2 BCAS2 BCL2L13 BCL9L BCLAF1 BID BKGD BMP2K BNC1 BRD2 BRPF1 BSDC1 BSN BTBD8 BTN2A1 BTN3A2 C12orf43 C16orf89 C17orf58 C1orf198 C1orf21 C1orf52 C22orf39 C4orf33 C6orf132 C6orf141 CAMSAP1 CASKIN2 CBR4 CCDC122 CCDC57 CCDC74B CCDC86 CCK CCSAP CCT4 CD2BP2 CDA CDC14B CDHR3 CDK4 CDX4 CENPN CEP170B CFAP20DC CFTR CGNL1 CHEK2 CISD1 CLCC1 CLCN7 CLDN11 CNMD CNOT12 COMMD9 CORO2A COX15 CRISPLD2 CSRNP2 CSTF2 CTBS CTNNB1 CTNS CUX2 CYP1B1 DAG1 DBN1 DBT DCAF1 DCAF10 DCTN5 DCUN1D3 DDR1 DDX42 DDX60L DEPTOR DFFA DGCR8 DLG2 DNAJB5 DNAJC5 DPPA2 DPPA4 DRC3 ECH1 ECHDC3 EDIL3 EDNRB EGR1 ELF3 ELK1 EME2 EPHB6 ERF ERO1A ETV5 FAM171A2 FAM221A FAM222B FAM53C FANCF FEZ2 FEZF1 FGD5 FGFR3 FHAD1 FHL2 FIGNL2 FKBP14 FKRP FLII FNBP1 FOXO3B FOXP4 FRA10AC1 FUZ GBGT1 GDE1 GDF11 GLT8D1 GLUD1 GNPTG GOLPH3L GPATCH1 GPR160 GRAMD1C GRIK3 GRIN2D GTF3C1 HADH HELLS HEXIM1 HHIPL1 HK1 HNRNPH1 HRH3 HS3ST2 HS3ST5 HS6ST1 HSD17B8 HSDL2 HSPB8 HYOU1 IL15RA ING5 IQCE IRAK4 ITGA7 ITGB1BP1 ITGB8 ITPKB JADE2 JAK3 JUP KCNMB4 KCNS3 KCTD15 KDM4C KDM8 KDSR KLHL18 KREMEN2 KYAT1 LANCL2 LASP1 LDB2 LEMD2 LFNG LHFPL4 LONP2 LPAR6 LRRC20 LRRC34 LRRC4 LRRC55 LRRN1 LSG1 LSR M6PR MAGI1 MAP3K14 MAP4K4 MAPK8IP2 MAT2B MATN2 MBP MCOLN1 MEGF11 MEPCE METTL21A METTL23 MEX3A MGAT5 MTA2 MUC3A MYCN MYO1F MYO5B NAB2 NDRG3 NDST1 NEIL2 NFE2L3 NIT2 NMRK1 NOP56 NPHP4 NRDE2 NUBP1 NUP50 NVL NXPH2 ODF2 OMA1 ORMDL3 OSER1 OSGEP OSGEPL1 OTX2 OVOL1 PABPC1 PAK1 PAPPA2 PATZ1 PCDH18 PCDHB2 PCNX2 PDE8A PEX2 PHF11 PHF23 PHKA1 PHRF1 PIGBOS1 PIGG PIK3IP1 PITRM1 PKDCC PLBD1 PLCL2 PLEKHA6 PLEKHG2 PLEKHH2 PLOD2 PLXNB1 POLD4 POLI POLR2J3 POLR3B POP4 POU5F1B POU6F2 PPM1A PPP1R21 PPP2R2A PPP3CB PPWD1 PREP PRMT5 PRODH PROK2 PTGES3 PYGB PYGL RAB4A RAC1 RASL11B RBM23 RBM28 RBM39 REEP3 REPIN1 RER1 RFESD RGS10 RGS5 RHBDL3 RHOQ RINL RND1 RNF31 RNF34 RUMY1 RUMY4 SACK1H SAV1 SCARB1 SCARF1 SETD1A SETD1B SETD6 SFR1 SH3BP4 SHROOM3 SIK1 SLC25A18 SLC25A44 SLC38A3 SLC38A9 SLC4A8 SLC50A1 SLC66A2 SLITRK4 SMIM29 SMOC2 SNRNP200 SOX15 SP2 SPOCK2 SPP1 SPRN SPTBN2 SRF SRPX SRRM4 STEEP1 STK24 STK39 STXBP1 SULF1 SUPT16H SUPT6H SYNDIG1 TBC1D7 TBC1D8 TBKBP1 TCF24 TCTN2 TESMIN THOC5 TKT TMEM132A TMEM200C TMEM51 TMEM68 TMOD3 TMPRSS2 TMT1B TNFAIP8 TNFRSF11A TNPO2 TOB2 TOLLIP TOR1A TOX4 TRAF3IP2 TRAPPC14 TRMT2B TRMT6 TRO TRPC4 TYW1 UBALD1 UBB UBTF UBXN10 UBXN8 USP49 UTP25 VAMP3 VAMP4 VIL1 VPS18 VSNL1 VWA1 WDPCP WDR4 WDR73 WDR81 WDR86 WDR90 WIPI1 WWTR1 ZBTB3 ZC3H14 ZC3H4 ZCCHC7 ZDHHC14 ZFP36L2 ZFTA ZFYVE28 ZNF114 ZNF160 ZNF202 ZNF232 ZNF277 ZNF316 ZNF324 ZNF326 ZNF513 ZNF782 ZNG1B ZSCAN25

Column: pcbi.1008491.s010.xls-DE_AS_vs_ApP_top500_ranked-DE_v3_ENSG
Caption: **S2 Table**  IR vs IS DE genes and rank comparison.(XLS)  Click here for additional data file
Genes (422): ABHD15 ABHD17C ABRAXAS1 ACHE ACIN1 ADAM11 ADAMTS16 ADM5 ADORA2B ADPRM AJUBA AKAP8 AKTIP ALDH3A2 ALG1 ALOX12 AMBRA1 AMDHD2 ANKRD29 ANP32B APOBEC3F APOBEC3G APP AQP4 ARF3 ARHGAP25 ARHGEF40 ARMCX4 ARMCX6 ARNT2 ARRB1 ARSK ASXL1 ATG14 ATP2B2 ATP6V0A2 ATXN1 AUTS2 BCAS2 BCL9L BCOR BID BKGD BRPF1 BSDC1 BSN BTN3A2 C12orf43 C17orf58 C1orf21 C1orf52 C6orf132 C6orf141 CA11 CACNG8 CAMSAP1 CASKIN2 CBR4 CBX6 CCDC122 CCDC57 CCDC61 CCDC90B CCK CCSAP CD2BP2 CDA CDC14B CDHR3 CDK4 CDX4 CEP170B CETN3 CFAP20DC CFTR CGN CGNL1 CHEK2 CLCC1 CLCN7 CLDN11 CLMB CNIH4 CNMD CNOT12 CORO2A COX15 CPZ CREBBP CRISPLD2 CRTC2 CSTF2 CTBS CTNNB1 CUX2 CYP1B1 DAG1 DBN1 DCAF1 DCAF10 DCTN5 DCUN1D3 DDR1 DDX42 DEF6 DFFA DGCR8 DLG2 DNAJC5 DOK5 DPPA2 DPPA4 DRC3 ECH1 ECHDC3 EDIL3 EDNRB EFNB3 ELF3 ELK1 EME2 EPHB6 ERO1A ETV5 EXOC7 FAAH2 FAM171A2 FAM222B FEZ2 FGD5 FGF13 FGF19 FHAD1 FHL2 FIGNL2 FKBP14 FLCN FOXO3B FRA10AC1 GDE1 GDF11 GIGYF1 GLT8D1 GLUD1 GNB4 GNPTG GOLM2 GOLPH3L GPATCH1 GPR160 GRAMD1C GRIK3 GRIN2D GTF3C1 HADH HAPSTR2 HAUS5 HELLS HEXIM1 HK1 HNRNPH1 HRH3 HS3ST2 HS6ST1 HSD17B8 HSDL2 HYOU1 IK IL15RA IL17RD INAVA ING5 IQCE IQGAP2 IRAK4 ITGA7 JADE2 JAK3 JUP KCNMB4 KCNS3 KCTD15 KDM4C KDSR KIF7 KIF9 KLHL18 KREMEN2 KYAT1 LANCL2 LASP1 LDB2 LEMD2 LHFPL4 LMO4 LONP2 LOXL4 LPAR6 LRP4 LRRC20 LRRC34 LRRC4 LRRK1 LRRN1 M6PR MAGI1 MAP2K1 MAP3K14 MAP3K21 MARCHF5 MAT2B MBP MCOLN1 MEGF10 MEGF11 MEPCE METTL23 MEX3A MIGA2 MLLT1 MMP9 MSS51 MTA2 MTF1 MUC3A MYCN MYO1F MYO5B NAB2 NCDN NDRG3 NEIL2 NFE2L3 NIT2 NPHP4 NRDE2 NUBP1 NUP50 NUTM1 NVL NXPH2 ODAD3 ODF2 OMA1 OSGEP OSGEPL1 PAK1 PAK3 PAPPA2 PARG PDE8A PDZD2 PEX2 PHF11 PHF23 PHKA1 PHRF1 PIANP PIGG PIK3IP1 PKDCC PLBD1 PLCL2 PLEKHG2 PLGRKT PLOD2 PLXNB1 POLD4 POLE POLR3B POP4 POU5F1B POU6F2 PPM1A PPP1R21 PPP2R2A PPP3CB PPWD1 PREP PRMT5 PRODH PROK2 PTGES3 PYGB PYGL RAC1 RANBP10 RASL11B RBM23 RBM28 RBM39 REPIN1 RFESD RGS10 RGS5 RHBDL3 RHOQ RIMS4 RINL RNF31 RNF34 RTEL1 RTN4RL2 RUMY1 RUMY4 SACK1H SAP30BP SAV1 SCARB1 SCARF1 SEC22A SETD1A SETD1B SETD6 SFRP1 SH3BP4 SIK1 SLC16A5 SLC25A44 SLC2A13 SLC38A3 SLC47A1 SLC4A8 SLC50A1 SLC5A6 SLC66A2 SMIM29 SMOC2 SNRNP200 SORD SOX15 SPHK2 SPOCK2 SPP1 SPRN SPTBN2 SRF SRPX SRRM4 STEEP1 STK24 SULF1 SUPT16H SUPT6H SYNDIG1 TAF6L TAF9B TBC1D8 TCEAL5 TCTN2 TESMIN TET3 THOC5 TIMM44 TMC1 TMEM132A TMEM51 TMEM68 TMEM87B TMOD3 TMPRSS2 TMT1B TMUB2 TNFAIP8 TNFRSF11A TNFRSF1B TOB2 TOLLIP TOX4 TP53BP2 TRA2B TRAF3IP2 TRMT2B TRO TRPC4 TRPM3 TSPAN13 UBALD1 UBB UBTF UBXN10 UBXN8 USP49 UTP25 VAMP3 VAMP4 VIL1 VKORC1 VPS18 VSNL1 VWA1 WDPCP WDR4 WDR73 WDR81 WDR86 WDR90 WIPI1 WWTR1 ZBTB3 ZBTB7A ZC3H14 ZC3H4 ZDHHC14 ZFP36L2 ZFP42 ZFTA ZFYVE19 ZFYVE28 ZFYVE9 ZNF114 ZNF202 ZNF214 ZNF232 ZNF277 ZNF316 ZNF324 ZNF326 ZNF513 ZNF563 ZNF782 ZNG1B
